Source: Rummagene, which extracts columns of genes from supplementary tables. Genes are given as human symbols even where the study used another organism, and not in the table's order.

Genes (10): CSF3, DUSP4, EREG, FGF2, IL1B, ITGA10, KDR, MAP1LC3B, PCK2, THBS4
Column: SCI2022-9806887.nxml--Target_gene_name_human
Caption: and reverse primer (BI, Shanghai, China) sequences used in the experiment are shown in **Table 1**  Primer sequences of target genes for qPCRIL-1βIL-8BaxBcl2VEGF-aFGF-2IGF-1Beclin1LC3BDUSP4EREGKDRITGA10CSF3PCK2THBS4β-Actin

Paper: PMC9527112
